Paper: PMC8226361 (part 2 of 3)
Source: Rummagene, which extracts columns of genes from supplementary tables. Genes are given as human symbols even where the study used another organism, and not in the table's order.

Column: sj-xlsx-2-cix-10.1177_11769351211027592.xlsx-Table_S2-Unnamed_5
Caption: sj-xlsx-2-cix-10.1177_11769351211027592 – Supplemental material for Re-Evaluate Fusion Genes in Prostate Cancer  Click here for additional data file
Genes (1966): AACS, AAGAB, AAK1, AASS, ABCC1, ABCC4, ABCC6, ABCC9, ABCD3, ABHD2, ABI1, ABL1, ABTB2, ABTB3, ACAA2, ACACA, ACAD10, ACADVL, ACOT12, ACOT7, ACP3, ACSF3, ACSL3, ACSM2B, ACTG1, ACTN1, ACTN4, ACTR8, ACY1, ADAM9, ADAMTS14, ADAMTS6, ADARB1, ADGRE2, ADGRL1, ADIRF, ADRA1A, AFAP1L1, AFMID, AGAP5, AGBL3, AGER, AGPAT3, AHCYL2, AHI1, AK1, AKAP1, AKAP17A, ALDH18A1, ALDH2, ALDH8A1, ALG11, ALG12, ALG5, ALK, ALMS1, ALOX15B, AMACR, AMBRA1, AMD1, AMH, AMOTL1, ANAPC11, ANAPC5, ANK2, ANK3, ANKH, ANKHD1, ANKRD12, ANKRD13A, ANKRD13D, ANKRD23, ANKRD31, ANKRD44, ANKRD52, ANKS1A, ANO6, ANO7, ANP32B, ANXA5, AOPEP, AP1G1, AP3S2, APIP, APOBR, APOLD1, AQP2, AQP4, AQR, AR, ARAP3, ARB2A, ARFGEF1, ARFGEF2, ARFGEF3, ARHGAP10, ARHGAP15, ARHGAP21, ARHGAP24, ARHGAP32, ARHGAP6, ARHGEF11, ARHGEF12, ARHGEF17, ARHGEF26, ARHGEF3, ARHGEF38, ARID1A, ARID4A, ARID4B, ARID5B, ARIH2, ARL15, ARL3, ARL5A, ARL5B, ARL8B, ARMC8, ARSG, ASAH1, ASAP1, ASAP2, ASAP3, ASB3, ASH2L, ASIC3, ASMTL, ASNSD1, ASPH, ASPSCR1, ASTN2, ASXL2, ATAD1, ATAD2B, ATF1, ATF3, ATG10, ATG13, ATM, ATN1, ATP11A, ATP11B, ATP13A3, ATP13A4, ATP23, ATP2A2, ATP2B4, ATP2C2, ATP5MC2, ATP5MJ, ATP6AP2, ATP6V0A1, ATP6V0A4, ATP6V1B1, ATP6V1E2, ATP7A, ATP8A1, ATP8B2, ATPAF2, ATRX, ATXN1, ATXN2, ATXN2L, B3GALT5, B4GALT5, B4GALT6, BACE2, BACH1, BACH2, BAG4, BAGE3, BANF1, BANK1, BANP, BARX2, BAZ2A, BAZ2B, BBOX1, BCAP29, BCAS1, BCAS3, BCL2, BCL2L13, BCL7A, BCOR, BECN1, BGLAP, BHLHE41, BICD1, BLMH, BLTP2, BLTP3A, BMF, BMP15, BMPER, BMPR1B, BNC2, BNIP3L, BOC, BPTF, BRAF, BRI3BP, BRINP3, BRWD1, BSCL2, BSN, BTAF1, BTBD1, BTBD10, BTRC, BUB1B, C10orf88, C16orf46, C18orf32, C19orf18, C1orf21, C3orf49, C5AR2, C9orf152, C9orf85, CA4, CA5B, CAB39, CABCOCO1, CABIN1, CACNA1A, CACNA1C, CACNA1D, CACNA1G, CACNA2D4, CACNB1, CADPS, CALML4, CALN1, CAMK2D, CAMK2G, CAMKMT, CAMTA1, CAND1, CAND2, CAPS, CARM1, CARS2, CASD1, CASK, CASZ1, CBR3, CBX1, CBX4, CCBE1, CCDC171, CCDC178, CCDC180, CCDC191, CCDC57, CCDC7, CCDC88C, CCDC91, CCDC93, CCL17, CCL5, CCNB1, CCNC, CCND1, CCNF, CCNY, CCP110, CCR5, CCSER1, CD86, CD9, CD99, CDC42BPA, CDC6, CDH1, CDH12, CDH7, CDK12, CDK14, CDK5RAP2, CDRT4, CDYL2, CEACAM20, CELF1, CELF5, CELSR1, CENPB, CEP112, CEP128, CEP164, CEP170B, CEP295, CEP41, CEP89, CEP95, CERS6, CFAP45, CFAP69, CGNL1, CHD2, CHD3, CHD6, CHEK2, CHFR, CHIC1, CHMP1A, CHRNE, CHST7, CHTF8, CHUK, CIBAR2, CIT, CITED1, CKAP2, CLDN10, CLEC16A, CLEC2D, CLIP1, CLIP4, CLK3, CLK4, CLNS1A, CLOCK, CLPB, CLSTN2, CLTC, CLTCL1, CMIP, CNGB3, CNKSR3, CNNM2, CNOT1, CNOT4, CNST, CNTN5, CNTNAP2, CNTRL, COBLL1, COG1, COG4, COL18A1, COL22A1, COL3A1, COL4A5, COL4A6, COL6A3, COL8A1, COLEC10, COLEC12, COMMD10, COMMD6, COMMD7, COQ8B, CORIN, CORO2A, COX14, COX6C, CPED1, CPLANE1, CPNE4, CPNE8, CPSF3, CPSF4L, CPSF7, CPT1A, CRBN, CREB3L2, CRISPLD1, CRTC1, CRTC2, CRTC3, CS, CSMD1, CSMD3, CSNK1A1, CTBP2, CTDSP1, CTDSP2, CTDSPL2, CTIF, CTNNA1, CTNNA2, CTNNBL1, CTNND1, CTTN, CUL1, CUL5, CUX1, CUX2, CWF19L2, CYB5B, CYB5R4, CYFIP1, CYFIP2, CYTH1, CYTH2, CZIB, DAAM1, DAB2IP, DACH1, DAP, DBR1, DCAF1, DCAF12, DCAF5, DCAF6, DCDC1, DCP1A, DCP1B, DCTPP1, DDHD2, DDX10, DDX19B, DDX39A, DDX4, DDX56, DECR2, DEDD2, DEFB119, DEMA1, DEPDC1B, DEPDC5, DEPDC7, DEPTOR, DERL2, DEUP1, DGKB, DGKD, DGKQ, DHCR24, DHRS4, DHRS7, DHX57, DIP2A, DIP2B, DIP2C, DIRAS1, DLG1, DLG5, DMGDH, DMXL1, DNAAF9, DNAH5, DNAI1, DNAJA4, DNAJC13, DNAJC3, DNAJC5, DNM3, DNMBP, DNMT3A, DNPEP, DOCK4, DOCK7, DOCK8, DOCK9, DOT1L, DPP6, DPP9, DSCAM, DTNA, DUSP16, DYNC1H1, DYNC2H1, DYNC2I1, DYRK1A, DZIP1, DZIP3, EBF1, EBF2, ECE1, EDA, EDA2R, EDEM3, EED, EEF1G, EEFSEC, EFHC1, EFNB2, EFTUD2, EGLN2, EHF, EHMT1, EIF2A, EIF3A, EIF3H, EIF4A2, EIF4E2, EIF4E3, EIF4ENIF1, EIF4G2, ELF3, ELK4, ELOVL5, ELP2, EMID1, EMSY, ENOX1, ENPEP, ENPP1, ENSA, ENTREP2, EP300, EP400, EPB41, EPC1, EPN1, EPS15L1, ERCC6, ERCC6L2, ERG, ERGIC1, ERGIC2, ERMARD, ERN1, ESCO1, ESCO2, ESF1, ESR1, ESRP1, ESRRB, ETV1, ETV4, ETV5, EVL, EXOC2, EXOC3L2, EXOC3L4, EXT1, EYA1, EYA2, EYA3, EYS, FAAH, FAF1, FAF2, FAM133B, FAM174C, FAM181A, FAM32A, FAM47E-STBD1, FAM81A, FAM91A1, FANCI, FANCL, FARP1, FARS2, FASTKD2, FBLN1, FBXL17, FBXO25, FBXO28, FBXO32, FBXO45, FBXO7, FBXW2, FBXW7, FDFT1, FEM1B, FEM1C, FER, FER1L6, FGD4, FGF12, FGFBP3, FGFR1, FGGY, FHIP1A, FHOD3, FIP1L1, FKBP1B, FLCN, FLI1, FLNB, FLT1, FMNL3, FMO5, FMR1, FNIP1, FOS, FOXA1, FOXP1, FRMD3, FRMD4B, FRMD8, FRS2, FRY, FSHR, FTO, FTSJ3, FUBP1, FXN, GABPB1, GABPB2, GABRB3, GALNT1, GALNT10, GALNT13, GALNTL6, GAS2L1, GAS7, GATAD2B, GATD3, GBE1, GBF1, GCN1, GDPD1, GET1, GFOD2, GFRA2, GGA2, GIGYF2, GJC3, GLI3, GLI4, GLOD4, GLP2R, GLRA1, GLRX2, GMCL1, GMDS, GMNN, GNA14, GNB1, GNE, GNG7, GOLGA4, GOLGB1, GOLIM4, GOLM1, GON4L, GPAM, GPC5, GPR160, GPR179, GPRASP2, GPRASP3, GPT, GRAMD1A, GRAMD1C, GRAMD2A, GRB2, GRHL2, GRID1, GRID2, GRIK3, GRK3, GRK5, GRK6, GRM1, GRM5, GRM8, GSE1, GSK3B, GSN, GSTCD, GSTO1, GSTT1, GTF2A2, GTF2E2, GTF2I, GTF2IRD2, GTSE1, GUCA1C, GUCD1, GUCY1B1, H2AX, HACL1, HAUS1, HDAC1, HDAC2, HDAC4, HDGFL3, HDLBP, HEATR9, HECTD1, HECTD4, HELQ, HELZ, HERC1, HERC2, HGD, HGSNAT, HHAT, HIBCH, HIPK2, HIPK3, HIVEP2, HJURP, HK1, HM13, HNRNPA2B1, HNRNPC, HNRNPD, HNRNPK, HNRNPUL1, HOMER2, HOOK3, HP1BP3, HPGDS, HPN, HPR, HPS4, HPSE2, HS6ST3, HSD17B12, HSF5, HSP90AA1, HSPA12A, HSPBP1, HYDIN, HYOU1, HYPK, IAH1, IARS2, ICA1, IDH2, IDO1, IDO2, IDUA, IFFO2, IFT57, IFT70A, IFT81, IGBP1, IGFBP7, IGFN1, IKBKB, IL15, IL33R, IL6ST, ILRUN, IMMP2L, IMMT, IMPACT, INA, INMT, INPP4B, INPP5F, INSC, INSL6, INSR, INTS12, INTS8, INTS9, IQCN, IRAK2, ITGA4, ITGA7, ITGA9, ITGB1, ITPR2, ITPRIP, ITSN1, JADE1, JAG1, JAM2, JAM3, JAZF1, JMY, KANSL1, KARS1, KAT2A, KAT6A, KAT6B, KATNB1, KATNIP, KCND2, KCNIP4, KCNJ6, KCNK2, KCNMA1, KCNT2, KDM2A, KDM3B, KDM4B, KDM5C, KDM5D, KDM6A, KDR, KEAP1, KHDRBS3, KIAA0753, KIAA1549, KIAA1671, KIF16B, KIF21A, KIF26B, KIF5B, KLF12, KLF5, KLHL24, KLK2, KLK7, KMT2C, KNOP1, KPNA2, KPNA5, KRAS, KRT24, KRT7, KSR2, KTN1, L3MBTL3, LAMA2, LAMA5, LAMC2, LARGE1, LARP4, LARP4B, LCE3D, LCLAT1, LCOR, LDAH, LDHB, LDLRAD3, LDLRAD4, LEPR, LGR5, LIMK1, LIMK2, LIMS1, LIN7A, LIPA, LIPF, LIPJ, LIPK, LIPM, LITAF, LIX1, LLGL1, LMAN2, LMBR1, LMF1, LMNB1, LMNB2, LMO3, LMO7, LMX1A, LNPK, LOXL3, LPAR5, LRAT, LRBA, LRIG2, LRMDA, LRP12, LRP1B, LRP6, LRRC24, LRRC27, LRRC45, LRRC59, LRRC66, LRRC8A, LSAMP, LSM1, LSM12, LSM4, LSP1, LTBP4, LTO1, LUC7L2, LUC7L3, LYPLA1, LYPLAL1, MACROH2A2, MAD2L2, MAGI1, MAGI2, MALT1, MAN1B1, MAN2A1, MAN2B1, MAP2K2, MAP2K4, MAP2K5, MAP3K2, MAP3K3, MAP3K5, MAP3K7CL, MAP4K3, MAP4K5, MAP7, MAPK1, MAPK8IP3, MAPKAPK5, MAPRE1, MAPT, MARK1, MARK3, MARVELD3, MAST2, MAST4, MATK, MATR3, MBD5, MBNL1, MBNL2, MBOAT7, MBP, MBTPS1, MBTPS2, MC1R, MCC, MCCC1, MCF2L, MCM3AP, MCM9, MDK, MECP2, MED1, MED13L, MED15, MED17, MED27, MED31, MED4, MED9, MEF2C, MEGF8, MEGF9, MEMO1, METTL21A, METTL24, METTL2A, METTL2B, MFF, MGAT4A, MGAT4C, MGAT5B, MGLL, MGRN1, MIA2, MIB1, MICAL3, MICU2, MIDEAS, MIER1, MIER2, MIGA1, MIMS1, MINDY3, MINPP1, MIPEP, MIPOL1, MIS18A, MKRN1, MLIP, MLLT10, MMP15, MNAT1, MOBP, MORC1, MORC3, MRE11, MRPL1, MRPL30, MRPL37, MRPL46, MRPS28, MRTFA, MRTFB, MSI2, MSL2, MSN, MSRB2, MSS51, MTCL2, MTDH, MTF1, MTMR2, MTMR4, MTMR7, MTREX, MTUS1, MX1, MYBBP1A, MYBPC1, MYC, MYCBP2, MYD88, MYEF2, MYH10, MYH9, MYL4, MYO16, MYO1D, MYPN, MYPOP, MYSM1, MYT1, N4BP2, NAA15, NAA35, NAA50, NAALADL2, NACC2, NADK2, NADSYN1, NAPEPLD, NARS2, NAV3, NAXD, NBEA, NBPF8, NCALD, NCAM1, NCAPD3, NCF2, NCKAP5, NCKIPSD, NCOA2, NCOA4, NCOA6, NCOA7, NCOR1, NCOR2, NCR1, NDE1, NDOR1, NDRG1, NDUFA11, NDUFAF2, NDUFB2, NDUFS8, NDUFV2, NEBL, NEDD4L, NEK1, NEK5, NEXMIF, NF2, NFAT5, NGRN, NIPAL1, NISCH, NKAIN3, NKTR, NLGN3, NLRP11, NMNAT3, NOB1, NOL3, NOL4L, NOS1AP, NOTCH2, NOTCH4, NOX3, NPEPL1, NPEPPS, NPLOC4, NPRL3, NPSR1, NR4A1, NR6A1, NRAS, NRF1, NRG4, NSD3, NSF, NSMCE2, NSRP1, NSUN7, NT5DC1, NTM, NTNG2, NUB1, NUBPL, NUCB2, NUDCD1, NUDT4, NUFIP1, NUMA1, NUMB, NUMBL, NUP205, NUP98, NUPR1, NXPE4, NXPH2, OCA2, OGA, OGDH, OMA1, ONECUT2, OPCML, OPHN1, OPN4, OR51E2, ORAI2, ORMDL3, OSBPL7, OSBPL8, OSCP1, OSTF1, OTUD4, OTUD5, OTULINL, OXR1, P3H2, P4HB, PABPN1, PACS1, PAFAH1B3, PAIP2B, PAK6, PALM, PALS1, PAN3, PAQR6, PARD3, PARD3B, PARD6B, PARM1, PARN, PATE2, PATZ1, PBDC1, PBX3, PC, PCBP2, PCCA, PCCB, PCDH11Y, PCDH15, PCDH9, PCDHB7, PCDHB9, PCLO, PCM1, PCMT1, PCSK5, PDE1A, PDE1C, PDE3A, PDE4D, PDE7A, PDE9A, PDGFD, PDGFRL, PDIA6, PDILT, PDLIM5, PDS5A, PDS5B, PDSS2, PDXDC1, PDZD8, PDZRN3, PELI2, PEMT, PEX14, PEX26, PFAS, PFKP, PGK1, PGR, PHACTR2, PHAF1, PHAX, PHC3, PHF10, PHF12, PHF20, PHF21A, PHF8, PHKA1, PHRF1, PI15, PI4KA, PIAS1, PIBF1, PICALM, PIEZO1, PIGH, PIGU, PIGW, PIK3C2A, PIK3CA, PIK3CB, PIK3CD, PIK3CG, PIK3R3, PIK3R5, PIP4K2B, PIP5K1B, PITPNM1, PIWIL1, PKHD1, PKIB, PKP2, PLA2G6, PLAAT3, PLBD1, PLBD2, PLCB3, PLCE1, PLCL1, PLEKHA4, PLEKHB1, PLEKHD1, PLEKHF2, PLEKHG1, PLEKHG4, PLK2, PLOD2, PLPP1, PLPPR1, PLS1, PLS3, PLXNB2, PMEPA1, PMP22, PNPLA7, PNPT1, POLA1, POLE, POLH, POLR1A, POLR2K, POLR2L, POLR3K, POM121C, POMGNT1, POMK, POMT1, POTED, POU2F1, PPA1, PPARA, PPFIA1, PPFIBP1, PPIA, PPIP5K1, PPM1B, PPM1H, PPME1, PPP1CB, PPP1R10, PPP1R12A, PPP1R12B, PPP1R13L, PPP1R21, PPP1R9A, PPP2R2B, PPP2R2D, PPP2R3C, PPP2R5E, PPP3CA, PPP3CB, PPP3CC, PPP4R1, PPP5C, PPP6R2, PPP6R3, PRDM15, PRDM2, PRDX5, PRICKLE3, PRIM2, PRKAG2, PRKAR2A, PRKCA, PRKD1, PRKG1, PRKG2, PRKN, PRKRA, PRLR, PRMT7, PRMT9, PRP4K, PRPF39, PRPSAP1, PRR14, PRR16, PRR19, PRR22, PRR5L, PRRC2B, PRSS35, PRTG, PSAP, PSD2, PSD3, PSEN2, PSKH1, PSMA6, PSMB7, PSMD9, PSPC1, PTEN, PTGES3, PTH2R, PTK2, PTP4A3, PTPN1, PTPN4, PTPRA, PTPRC, PTPRD, PTPRF, PTPRG, PTPRK, PTPRN2, PTPRR, PTPRT, PTRHD1, PUM1, PXDNL, PYGO2, QARS1, QKI, QNG1, QTRT2, RAB11FIP4, RAB20, RAB22A, RAB25, RAB30, RAB3GAP1, RAB5C, RAB8A, RAB8B, RABEP2, RABGAP1, RABGAP1L, RABL6, RAC3, RAD18, RAD50, RAD51B, RAD52, RAD54L2, RAD9A, RAI1, RAI14, RAI2, RALGAPA1, RALGAPB, RALY, RALYL, RAP1GAP2, RAPGEF2, RAPH1, RARA, RASA2, RASAL2, RASEF, RASGRF2, RASGRP3, RASL12, RASSF3, RB1, RBBP5, RBM14-RBM4, RBM33, RBM4, RBMS2, RBP2, RBPMS, RC3H2, REC8, REEP3, RELB, RERE, RERG, REV3L, RFC1, RFC2, RFK, RFX2, RGCC, RGS11, RGS7, RHBDD1, RHBDD3, RHBDF2, RHBDL3, RHEB, RHOU, RIMS2, RINT1, RLIG1, RMC1, RMDN1, RMND1, RNASEH1, RNASET2, RNF10, RNF114, RNF144B, RNF145, RNF150, RNF19A, RNF213, RNF214, RNF24, RNF38, RNF6, RNLS, RNPS1, ROBO1, ROMO1, RORA, RP2, RPAIN, RPF2, RPGRIP1L, RPH3A, RPL13A, RPL26, RPL31, RPL7, RPLP1, RPN2, RPS4X, RPS6KA4, RPTOR, RREB1, RRP1B, RRP7A, RSBN1, RSPO2, RSPO3, RTN3, RTN4IP1, RUNX1, RUSC1, RUSC2, RXRA, RYK, RYR1, RYR2, SAAL1, SAFB, SAMD13, SAMTOR, SAR1B, SBF2, SBK1, SCAF1, SCAF11, SCAF4, SCAP, SCARB1, SCD, SCFD1, SCFD2, SCLT1, SCML1, SCN1B, SCN5A, SCNM1, SCNN1G, SCRIB, SCUBE1, SDAD1, SDCBP2, SDHA, SDHC, SDHD, SDK1, SEC14L1, SEC24C, SEC31A, SEC31B, SEC61A2, SEC62, SEMA3A, SEMA3C, SEMA6A, SEMA6D, SENP1, SEPTIN9, SERAC1, SERF2, SERHL2, SERINC5, SERPINA3, SERPINC1, SESN1, SET, SETBP1, SETD2, SETD4, SETDB1, SF1, SF3A1, SF3B3, SFMBT1, SGCD, SGCE, SGCG, SGCZ, SGMS1, SH2D1A, SH2D4B, SH3BP2, SH3GL1, SH3GL2, SH3GLB2, SH3KBP1, SH3RF1, SHANK2, SHISA9, SHPRH, SHROOM3, SHROOM4, SIL1, SIM1, SIN3B, SIPA1L1, SIRT1, SKAP1, SKP1, SLAIN1, SLC11A2, SLC12A2, SLC16A12, SLC16A8, SLC16A9, SLC19A1, SLC22A16, SLC22A23, SLC22A3, SLC25A10, SLC25A21, SLC25A32, SLC25A39, SLC30A4, SLC30A7, SLC35B1, SLC35D2, SLC35D4, SLC35E1, SLC35G1, SLC37A1, SLC38A10, SLC38A12, SLC39A11, SLC44A1, SLC45A2, SLC45A3, SLC46A2, SLC48A1, SLC49A4, SLC4A2, SLC4A4, SLC52A3, SLC6A1, SLC71A1, SLC8A1, SLC9A2, SLC9A9, SLCO1A2, SLCO2A1, SLCO3A1, SLCO4C1, SLCO5A1, SLCO6A1, SLF1, SLF2, SLIT3, SLK, SLTM, SLX4IP, SMAD1, SMAD3, SMAD5, SMAD7, SMAP1, SMARCC2, SMG6, SMIM24, SMIM7, SMN2, SMPD4, SMYD4, SNCAIP, SND1, SNRK, SNRNP25, SNRNP70, SNRPD2, SNRPD3, SNW1, SNX29, SNX31, SON, SORBS2, SORBS3, SORT1, SOX5, SOX6, SPAG11B, SPAG16, SPAG5, SPAG9, SPATA13, SPATA18, SPATA9, SPCS2, SPDL1, SPECC1L, SPG11, SPOCK1, SPOPL, SPPL3, SPRTN, SPTLC3, SPTSSA, SRGAP1, SRPK2, SRRT, SSH2, ST13, ST20-MTHFS, ST3GAL4, ST7, ST8SIA1, ST8SIA6, STAG1, STARD13, STARD8, STAT3, STAT5B, STAU1, STIM1, STIP1, STK32C, STK38L, STK39, STPG2, STRN3, STRN4, STX18, STX6, STXBP4, STXBP5, STXBP5L, STYX, SUPT3H, SUPT4H1, SUSD1, SUV39H2, SVIL, SVIP, SYCE1, SYNE3, SYNJ1, SYS1, SYT1, SYTL4, TAB3, TACC1, TACSTD2, TAF2, TAF3, TAF4, TAF8, TAFA4, TAFA5, TANC2, TAOK2, TAOK3, TARM1, TASOR2, TBC1D13, TBC1D16, TBC1D22A, TBC1D4, TBC1D5, TBL1XR1, TBL2, TCF4, TCF7L1, TCN1, TCP10L, TCTN3, TDP1, TDRD6, TDRD7, TECPR2, TEN1, TERB2, TERF2IP, TET3, TEX2, TFB1M, TFDP1, TFDP2, TFEC, TFIP11, TG, TGFBR1, TGM4, THADA, THAP8, THEM6, THOC2, THSD7A, THSD7B, TIAM1, TIGD7, TLCD5, TLDC2, TLE2, TLK2, TM9SF2, TM9SF3, TMBIM6, TMC5, TMED6, TMEFF1, TMEM108, TMEM117, TMEM123, TMEM132B, TMEM178B, TMEM184A, TMEM210, TMEM216, TMEM232, TMEM41B, TMEM79, TMEM87A, TMEM87B, TMOD4, TMPRSS2, TMPRSS9, TMSB4X, TMTC1, TMTC2, TMTC4, TNFRSF19, TNIK, TNKS2, TNPO1, TNRC18, TNRC6B, TOGARAM1, TOM1L2, TOP1, TOP2B, TOPBP1, TOX, TP53, TP53BP1, TPCN1, TPD52, TPD52L1, TPGS2, TPR, TPTE, TPX2, TRAFD1, TRAPPC10, TRAPPC9, TRDN, TREH, TRHDE, TRIM11, TRIM35, TRIM61, TRIM62, TRIP12, TRMO, TRMT11, TRPM3, TRPV1, TSC22D1, TSEN34, TSFM, TSGA13, TSPAN4, TSPAN9, TSPO, TSPOAP1, TTC12, TTC3, TTC33, TTC39A, TTC6, TTC7B, TTLL11, TTYH1, TTYH3, TUB, TUBB2A, TUSC3, TUT7, TWIST1, TXNL4A, TXNRD1, TYW1, U2AF1, UBA2, UBA3, UBAP1, UBE2E3, UBE2J2, UBE2Q1, UBE3C, UBL3, UBN2, UBQLN2, UBR2, UBR5, UBR7, UBXN7, UCHL3, UFC1, UFM1, UGGT2, UGT2A1, UIMC1, UNC13B, UNC13D, UNC5D, UNC80, UPF3A, UPK3B, UQCR11, UQCRB, UROS, USE1, USO1, USP11, USP13, USP28, USP31, USP32, USP36, USP54, USP6, USP9X, USP9Y, UST, UTP4, UTRN, UXT, VAC14, VAMP5, VAPA, VARS1, VCF1, VCF2, VIP, VN1R1, VOPP1, VPS13A, VPS13B, VPS26B, VPS28, VPS33A, VPS52, VPS53, VPS8, VPS9D1, VSTM5, VWA2, WAPL, WARS1, WBP1L, WDPCP, WDR11, WDR70, WDR74, WDR91, WNK3, WRAP53, WWC2, WWOX, WWP1, WWP2, XIAP, XKR4, XPA, XPC, XPOT, XPR1, XRCC5, XRN1, XYLT2, YAP1, YARS1, YBEY, YEATS2, YIPF6, YWHAE, YWHAQ, YY1AP1, ZBED4, ZBTB16, ZBTB17, ZBTB20, ZBTB7B, ZC3H11D, ZC3H12A, ZC3H4, ZC3H8, ZCCHC8, ZDHHC17, ZDHHC7, ZER1, ZFAND6, ZFAT, ZFHX3, ZFHX4, ZFP14, ZFP3, ZFP36L2, ZFP62, ZFPM1, ZFYVE21, ZFYVE27, ZGPAT, ZKSCAN5, ZMAT2, ZMAT4, ZMYM1, ZMYND8, ZNF148, ZNF174, ZNF207, ZNF217, ZNF276, ZNF277, ZNF292, ZNF300, ZNF331, ZNF33A, ZNF365, ZNF37A, ZNF384, ZNF398, ZNF423, ZNF428, ZNF44, ZNF473, ZNF487, ZNF540, ZNF544, ZNF557, ZNF577, ZNF584, ZNF598, ZNF610, ZNF613, ZNF628, ZNF638, ZNF664, ZNF668, ZNF700, ZNF704, ZNF713, ZNF773, ZNF79, ZNF791, ZNF800, ZNF827, ZNFX1, ZSCAN21, ZSWIM4
